Source: Rummagene, which extracts columns of genes from supplementary tables. Genes are given as human symbols even where the study used another organism, and not in the table's order.

Genes (12): FST, SOX10, ACBD7, BMP15, KATNBL1, DND1, SUPT3H, ARX, HNF1B, POR, CYP11A1, NANOS3
Column: MGG3-10-e2084.nxml--Genes
Caption: (Table 1). A list of the gene panel used is provided in Appendix Table **A1**  Gene candidate panel aARL6BBS9CUL7DNAJC15FSHRHHATKATNAL1NANOS2PDGFRBSMARCE1STIM1

Genes (12): CYP17A1, NCOA1, LEF1, PRKACG, GADD45G, ATRX, BMP8B, SOX13, ESR1, ACVR1B, HPGDS, TCF21
Column: MGG3-10-e2084.nxml--Unnamed_1
Caption: (Table 1). A list of the gene panel used is provided in Appendix Table **A1**  Gene candidate panel aARL6BBS9CUL7DNAJC15FSHRHHATKATNAL1NANOS2PDGFRBSMARCE1STIM1

Genes (12): ENTREP1, SOX7, BBS1, GATA4, TRIM32, PTGDS, LGR5, HSD11B1, ACVRL1, BMPR1B, CYP19A1, NCOA2
Column: MGG3-10-e2084.nxml--Unnamed_2
Caption: (Table 1). A list of the gene panel used is provided in Appendix Table **A1**  Gene candidate panel aARL6BBS9CUL7DNAJC15FSHRHHATKATNAL1NANOS2PDGFRBSMARCE1STIM1

Genes (12): BBS10, PUM2, HSD17B3, AKR1C2, NCOA3, CAMK1D, TRIM37, SOX9, FBLN2, GATA6, CYP26B1, LHCGR
Column: MGG3-10-e2084.nxml--Unnamed_3
Caption: (Table 1). A list of the gene panel used is provided in Appendix Table **A1**  Gene candidate panel aARL6BBS9CUL7DNAJC15FSHRHHATKATNAL1NANOS2PDGFRBSMARCE1STIM1

Genes (12): FGD1, LHX1, SRA1, HSD3B2, BBS12, UBE3A, AKR1C3, NR0B1, GDF9, DHCR7, CBLN1, RSPO1
Column: MGG3-10-e2084.nxml--Unnamed_4
Caption: (Table 1). A list of the gene panel used is provided in Appendix Table **A1**  Gene candidate panel aARL6BBS9CUL7DNAJC15FSHRHHATKATNAL1NANOS2PDGFRBSMARCE1STIM1

Genes (12): NR3C1, DHH, IGF1R, AKR1C4, FGF9, GDNF, USP34, MAMLD1, RSPO2, CHD7, BBS2, SRD5A2
Column: MGG3-10-e2084.nxml--Unnamed_5
Caption: (Table 1). A list of the gene panel used is provided in Appendix Table **A1**  Gene candidate panel aARL6BBS9CUL7DNAJC15FSHRHHATKATNAL1NANOS2PDGFRBSMARCE1STIM1

Genes (12): SRY, MAP3K1, WT1, AMH, ADGRG1, FGFR2, NR5A1, BBS4, DHX37, CITED2, SIX1, IHH
Column: MGG3-10-e2084.nxml--Unnamed_6
Caption: (Table 1). A list of the gene panel used is provided in Appendix Table **A1**  Gene candidate panel aARL6BBS9CUL7DNAJC15FSHRHHATKATNAL1NANOS2PDGFRBSMARCE1STIM1

Genes (12): FOXL2, DMRT1, AMHR2, GPR83, INHBB, CITED4, SIX4, WWOX, STAG3, BBS5, PAPPA, MKKS
Column: MGG3-10-e2084.nxml--Unnamed_7
Caption: (Table 1). A list of the gene panel used is provided in Appendix Table **A1**  Gene candidate panel aARL6BBS9CUL7DNAJC15FSHRHHATKATNAL1NANOS2PDGFRBSMARCE1STIM1

Genes (12): FRAT1, STAR, GTF2F1, CTNNB1, IRX3, MSX1, DMRT2, PDGFA, BBS7, SMAD4, AR, ZFPM2
Column: MGG3-10-e2084.nxml--Unnamed_8
Caption: (Table 1). A list of the gene panel used is provided in Appendix Table **A1**  Gene candidate panel aARL6BBS9CUL7DNAJC15FSHRHHATKATNAL1NANOS2PDGFRBSMARCE1STIM1

Genes (11): BBS9, DNAJC15, FSHR, KATNAL1, CUL7, STIM1, HHAT, SMARCE1, PDGFRB, NANOS2, ARL6
Column: MGG3-10-e2084.nxml--Unnamed_9
Caption: (Table 1). A list of the gene panel used is provided in Appendix Table **A1**  Gene candidate panel aARL6BBS9CUL7DNAJC15FSHRHHATKATNAL1NANOS2PDGFRBSMARCE1STIM1

Paper: PMC9747552
